Paper: PMC9814437
Source: Rummagene, which extracts columns of genes from supplementary tables. Genes are given as human symbols even where the study used another organism, and not in the table's order.

Column: 12953_2022_201_MOESM1_ESM.xlsx-AC_OEvsAC_OE_C-Gene_name
Caption: quantitative proteomic analysis of the differentially expressed proteins in the function loss-and-gain models for AC**1**  Additional file 1
Genes (80): ACTB, ADH5, AFG3L2, AHNAK2, AK2, ANPEP, APOBEC3B, ATP5PO, BUB3, CD81, CEBPZ, CHCHD3, CPSF1, CUL4B, CYFIP1, DBN1, DDX20, DDX6, EIF3L, ELP1, FKBP10, GPD2, GSS, GYG1, HMGA1, HMGCS1, KDM3B, LPCAT3, MAT2B, ME1, MRPL50, MYO1C, NAGLU, NBN, NHERF1, NIPBL, NUMA1, PHB2, PIK3R4, PPAN, PPIB, PPP1CA, PRPF40A, PSMA4, PSMD1, PSMD7, RAB18, RAP2B, RINT1, RPL17, RPP30, RPS16, RTRAF, RUVBL2, SCO2, SEPTIN11, SF3A1, SF3B3, SLC33A1, SNRPN, SUCLA2, SUPT16H, SURF4, TBK1, TCP1, TELO2, TFG, TGOLN2, THEM6, THYN1, TM9SF4, TMOD3, TRAP1, TTF2, UAP1, UBLCP1, USP24, VBP1, VCP, WDR11

Column: 12953_2022_201_MOESM1_ESM.xlsx-AC_KDvsAC_KD_C-Gene_name
Caption: quantitative proteomic analysis of the differentially expressed proteins in the function loss-and-gain models for AC**1**  Additional file 1
Genes (120): AACS, ABCF3, ACTN1, AHNAK2, AKT2, ALG5, ARF4, ARHGDIB, ARID1A, CDH13, CDH4, CHM, CIAPIN1, COIL, COPG1, CRYZ, CTAGE6, CTCF, DLAT, DLST, DNAJA1, DNAJA3, DPYSL3, EDEM3, EEF1A2, EHD1, EIF4A1, ELP2, ERLIN2, FADS2, FBXL18, FDFT1, G6PD, GHITM, GOLGA3, GPC4, GRPEL1, H1-4, HELZ, HMGA1, HMGA2, HMGN3, HNRNPC, HSPA4L, IGF2R, ILK, IPO7, ITGA6, ITGB1, ITPRID2, KNOP1, KRAS, KTN1, LAMC1, LGALS3, LMAN1, MACROH2A1, MKI67, MMP1, MPRIP, MTIF2, NAGLU, NCAPG, NCDN, NCKIPSD, NDUFAF1, NDUFAF2, NEDD4L, NUMA1, NUP210, OGFOD1, OPA1, OTULIN, P4HA1, PAIP1, PDS5B, PLOD1, PMS1, PSIP1, PSPC1, PTMA, RB1, RBM12, RBM26, RRM1, RRM2, S100A6, SAP18, SCYL2, SDHAF4, SERINC1, SGTA, SIGMAR1, SLC39A6, SLC4A7, SLTM, SPRY4, SRA1, SRSF4, STAT3, STOML2, TARS1, TCF20, TFRC, TIMELESS, TIMM50, TKT, TMPO, TOP1, TPD52L2, TRIP13, TTF2, TUBA1C, TUFM, TWF1, TYMP, UBLCP1, UNC45A, WDR5, WDR6

Column: 12953_2022_201_MOESM5_ESM.xlsx-Up_Pathway2Protein-Gene_name
Caption: proteome employing the pathways identified by the KEGG analysis (Fig. 4, Supplementary Material 4, **5**)  Additional file 5
Genes (21): APOBEC3B, BUB3, CPSF1, CUL4B, CYFIP1, DDX20, GPD2, GYG1, KDM3B, MAT2B, ME1, MYO1C, NAGLU, NBN, SCO2, SF3A1, SF3B3, SUCLA2, TBK1, TTF2, VCP

Column: 12953_2022_201_MOESM5_ESM.xlsx-Down_Pathway2Protein-Gene_name
Caption: proteome employing the pathways identified by the KEGG analysis (Fig. 4, Supplementary Material 4, **5**)  Additional file 5
Genes (25): ACTB, ADH5, AK2, ANPEP, ATP5PO, CD81, DDX6, GSS, HMGCS1, LPCAT3, NHERF1, PIK3R4, PPP1CA, PRPF40A, PSMA4, PSMD1, PSMD7, RPL17, RPP30, RPS16, SEPTIN11, SLC33A1, TELO2, TFG, UAP1

Column: 12953_2022_201_MOESM5_ESM.xlsx-all_Pathway2Protein-Gene_name
Caption: proteome employing the pathways identified by the KEGG analysis (Fig. 4, Supplementary Material 4, **5**)  Additional file 5
Genes (46): ACTB, ADH5, AK2, ANPEP, APOBEC3B, ATP5PO, BUB3, CD81, CPSF1, CUL4B, CYFIP1, DDX20, DDX6, GPD2, GSS, GYG1, HMGCS1, KDM3B, LPCAT3, MAT2B, ME1, MYO1C, NAGLU, NBN, NHERF1, PIK3R4, PPP1CA, PRPF40A, PSMA4, PSMD1, PSMD7, RPL17, RPP30, RPS16, SCO2, SEPTIN11, SF3A1, SF3B3, SLC33A1, SUCLA2, TBK1, TELO2, TFG, TTF2, UAP1, VCP

Column: 12953_2022_201_MOESM7_ESM.xlsx-Up_Domain2Protein-Gene_name
Caption: Additional file 7
Genes (9): BUB3, DDX20, MAT2B, ME1, MYO1C, RAB18, SF3B3, TTF2, VCP

Column: 12953_2022_201_MOESM7_ESM.xlsx-Down_Domain2Protein-Gene_name
Caption: Additional file 7
Genes (14): AFG3L2, AK2, CEBPZ, DDX6, PIK3R4, PSMD1, RAP2B, RPS16, RUVBL2, SEPTIN11, TELO2, TRAP1, UBLCP1, USP24

Column: 12953_2022_201_MOESM7_ESM.xlsx-all_Domain2Protein-Gene_name
Caption: Additional file 7
Genes (31): ADH5, AFG3L2, AHNAK2, AK2, BUB3, CEBPZ, DDX20, DDX6, GYG1, MAT2B, ME1, MYO1C, NHERF1, NIPBL, PIK3R4, PSMD1, RAB18, RAP2B, RPS16, RUVBL2, SEPTIN11, SF3A1, SF3B3, TELO2, TRAP1, TTF2, UAP1, UBLCP1, USP24, VCP, WDR11

Column: 12953_2022_201_MOESM6_ESM.xlsx-Up_Domain2Protein-Gene_name
Caption: Additional file 6
Genes (21): CDH13, CDH4, DLAT, DLST, ERLIN2, HELZ, HNRNPC, ITGA6, ITGB1, KRAS, LAMC1, MTIF2, NDUFAF1, P4HA1, PLOD1, PSPC1, RBM26, SLTM, SRSF4, STOML2, TUFM

Column: 12953_2022_201_MOESM6_ESM.xlsx-Down_Domain2Protein-Gene_name
Caption: Additional file 6
Genes (19): ABCF3, ACTN1, AKT2, COPG1, EHD1, EIF4A1, ILK, IPO7, NCAPG, NCDN, PAIP1, S100A6, SCYL2, SGTA, STAT3, TARS1, TRIP13, TTF2, UNC45A

Column: 12953_2022_201_MOESM6_ESM.xlsx-all_Domain2Protein-Gene_name
Caption: Additional file 6
Genes (50): ACTN1, ALG5, ARF4, ARID1A, CDH13, CDH4, COPG1, DLAT, DLST, DNAJA1, DNAJA3, EDEM3, EEF1A2, EHD1, ERLIN2, HELZ, HNRNPC, IPO7, ITGA6, ITGB1, KRAS, LAMC1, LGALS3, LMAN1, MTIF2, NCAPG, NCDN, NDUFAF1, OGFOD1, OPA1, P4HA1, PAIP1, PDS5B, PLOD1, PSPC1, RBM12, RBM26, S100A6, SCYL2, SGTA, SLTM, SRSF4, STAT3, STOML2, TARS1, TFRC, TIMM50, TUFM, UBLCP1, UNC45A

Column: 12953_2022_201_MOESM4_ESM.xlsx-Up_Pathway2Protein-Gene_name
Caption: of the lncRNA Ftx-responsive proteome employing the pathways identified by the KEGG analysis (Fig. **4**)  Additional file 4
Genes (29): ARID1A, CDH4, DLAT, DLST, DNAJA3, EDEM3, FADS2, FDFT1, GPC4, HMGA2, HNRNPC, IGF2R, ITGA6, ITGB1, KRAS, LAMC1, LMAN1, MACROH2A1, MMP1, NAGLU, NDUFAF1, NDUFAF2, NUP210, P4HA1, PLOD1, SAP18, SRSF4, TYMP, WDR5

Column: 12953_2022_201_MOESM4_ESM.xlsx-Down_Pathway2Protein-Gene_name
Caption: of the lncRNA Ftx-responsive proteome employing the pathways identified by the KEGG analysis (Fig. **4**)  Additional file 4
Genes (23): AACS, ACTN1, AKT2, ALG5, ARHGDIB, DNAJA1, EEF1A2, EHD1, EIF4A1, G6PD, HSPA4L, ILK, NEDD4L, PAIP1, RB1, RRM1, RRM2, STAT3, TARS1, TFRC, TKT, TTF2, TUBA1C

Column: 12953_2022_201_MOESM4_ESM.xlsx-all_Pathway2Protein-Gene_name
Caption: of the lncRNA Ftx-responsive proteome employing the pathways identified by the KEGG analysis (Fig. **4**)  Additional file 4
Genes (52): AACS, ACTN1, AKT2, ALG5, ARHGDIB, ARID1A, CDH4, DLAT, DLST, DNAJA1, DNAJA3, EDEM3, EEF1A2, EHD1, EIF4A1, FADS2, FDFT1, G6PD, GPC4, HMGA2, HNRNPC, HSPA4L, IGF2R, ILK, ITGA6, ITGB1, KRAS, LAMC1, LMAN1, MACROH2A1, MMP1, NAGLU, NDUFAF1, NDUFAF2, NEDD4L, NUP210, P4HA1, PAIP1, PLOD1, RB1, RRM1, RRM2, SAP18, SRSF4, STAT3, TARS1, TFRC, TKT, TTF2, TUBA1C, TYMP, WDR5

Column: 12953_2022_201_MOESM2_ESM.xlsx-Up_GO2Protein-Gene_name
Caption: proteins by lncRNA Ftx overexpression or knockdown. GO functional enrichment analysis shows (Supplementary Material **2**)  Additional file 2
Genes (64): AHNAK2, ARID1A, CDH13, CDH4, COIL, CRYZ, CTCF, DLAT, DLST, DNAJA3, EDEM3, ERLIN2, FADS2, FDFT1, GHITM, GOLGA3, GPC4, GRPEL1, H1-4, HMGA1, HMGA2, HMGN3, HNRNPC, IGF2R, ITGA6, ITGB1, ITPRID2, KRAS, KTN1, LAMC1, LMAN1, MACROH2A1, MKI67, MMP1, MPRIP, MTIF2, NAGLU, NDUFAF1, NDUFAF2, NUMA1, NUP210, OPA1, P4HA1, PDS5B, PLOD1, PSIP1, PSPC1, RBM26, SAP18, SDHAF4, SIGMAR1, SLC39A6, SLC4A7, SLTM, SPRY4, SRSF4, STOML2, TCF20, TIMM50, TMPO, TOP1, TUFM, TYMP, WDR5

Column: 12953_2022_201_MOESM2_ESM.xlsx-Down_GO2Protein-Gene_name
Caption: proteins by lncRNA Ftx overexpression or knockdown. GO functional enrichment analysis shows (Supplementary Material **2**)  Additional file 2
Genes (52): AACS, ABCF3, ACTN1, AKT2, ALG5, ARF4, ARHGDIB, CHM, CIAPIN1, COPG1, DNAJA1, DPYSL3, EEF1A2, EHD1, EIF4A1, ELP2, FBXL18, G6PD, HSPA4L, ILK, IPO7, LGALS3, NCAPG, NCDN, NCKIPSD, NEDD4L, OGFOD1, OTULIN, PAIP1, PMS1, PTMA, RB1, RBM12, RRM1, RRM2, S100A6, SCYL2, SERINC1, SGTA, SRA1, STAT3, TARS1, TFRC, TIMELESS, TKT, TPD52L2, TRIP13, TTF2, TUBA1C, TWF1, UNC45A, WDR6

Column: 12953_2022_201_MOESM2_ESM.xlsx-all_GO2Protein-Gene_name
Caption: proteins by lncRNA Ftx overexpression or knockdown. GO functional enrichment analysis shows (Supplementary Material **2**)  Additional file 2
Genes (112): AACS, ABCF3, ACTN1, AHNAK2, AKT2, ALG5, ARF4, ARHGDIB, ARID1A, CDH13, CDH4, CHM, CIAPIN1, COIL, COPG1, CRYZ, CTCF, DLAT, DLST, DNAJA1, DNAJA3, DPYSL3, EDEM3, EEF1A2, EHD1, EIF4A1, ELP2, ERLIN2, FADS2, FDFT1, G6PD, GOLGA3, GPC4, GRPEL1, H1-4, HMGA1, HMGA2, HMGN3, HNRNPC, IGF2R, ILK, IPO7, ITGA6, ITGB1, ITPRID2, KRAS, KTN1, LAMC1, LGALS3, LMAN1, MACROH2A1, MKI67, MMP1, MPRIP, MTIF2, NAGLU, NCAPG, NCDN, NCKIPSD, NDUFAF1, NDUFAF2, NEDD4L, NUMA1, NUP210, OGFOD1, OPA1, OTULIN, P4HA1, PAIP1, PDS5B, PLOD1, PMS1, PSIP1, PSPC1, RB1, RBM26, RRM1, RRM2, S100A6, SAP18, SCYL2, SDHAF4, SERINC1, SGTA, SIGMAR1, SLC39A6, SLC4A7, SLTM, SPRY4, SRA1, SRSF4, STAT3, STOML2, TARS1, TCF20, TFRC, TIMELESS, TIMM50, TKT, TMPO, TOP1, TPD52L2, TRIP13, TTF2, TUBA1C, TUFM, TWF1, TYMP, UBLCP1, UNC45A, WDR5, WDR6

Column: 12953_2022_201_MOESM3_ESM.xlsx-Up_GO2Protein-Gene_name
Caption: by lncRNA Ftx overexpression or knockdown. GO functional enrichment analysis shows (Supplementary Material 2, **3**)  Additional file 3
Genes (31): AHNAK2, APOBEC3B, BUB3, CPSF1, CUL4B, CYFIP1, DBN1, DDX20, GPD2, GYG1, KDM3B, MAT2B, ME1, MRPL50, MYO1C, NAGLU, NBN, NIPBL, NUMA1, PHB2, PPIB, RAB18, RINT1, SCO2, SF3A1, SF3B3, SNRPN, SUCLA2, TBK1, TTF2, VCP

Column: 12953_2022_201_MOESM3_ESM.xlsx-Down_GO2Protein-Gene_name
Caption: by lncRNA Ftx overexpression or knockdown. GO functional enrichment analysis shows (Supplementary Material 2, **3**)  Additional file 3
Genes (47): ACTB, ADH5, AFG3L2, AK2, ANPEP, ATP5PO, CD81, CEBPZ, CHCHD3, DDX6, EIF3L, ELP1, FKBP10, GSS, HMGA1, HMGCS1, LPCAT3, NHERF1, PIK3R4, PPAN, PPP1CA, PRPF40A, PSMA4, PSMD1, PSMD7, RAP2B, RPL17, RPP30, RPS16, RTRAF, RUVBL2, SEPTIN11, SLC33A1, SUPT16H, SURF4, TCP1, TELO2, TFG, TGOLN2, TM9SF4, TMOD3, TRAP1, UAP1, UBLCP1, USP24, VBP1, WDR11

Column: 12953_2022_201_MOESM3_ESM.xlsx-all_GO2Protein-Gene_name
Caption: by lncRNA Ftx overexpression or knockdown. GO functional enrichment analysis shows (Supplementary Material 2, **3**)  Additional file 3
Genes (77): ACTB, ADH5, AFG3L2, AHNAK2, AK2, ANPEP, APOBEC3B, ATP5PO, BUB3, CD81, CEBPZ, CHCHD3, CPSF1, CUL4B, CYFIP1, DBN1, DDX20, DDX6, EIF3L, ELP1, FKBP10, GPD2, GSS, GYG1, HMGA1, HMGCS1, KDM3B, LPCAT3, MAT2B, ME1, MRPL50, MYO1C, NAGLU, NBN, NHERF1, NIPBL, NUMA1, PHB2, PIK3R4, PPAN, PPIB, PPP1CA, PRPF40A, PSMA4, PSMD1, PSMD7, RAB18, RAP2B, RINT1, RPL17, RPP30, RPS16, RTRAF, RUVBL2, SCO2, SEPTIN11, SF3A1, SF3B3, SLC33A1, SNRPN, SUCLA2, SUPT16H, SURF4, TBK1, TCP1, TELO2, TFG, TGOLN2, TM9SF4, TMOD3, TRAP1, TTF2, UBLCP1, USP24, VBP1, VCP, WDR11
